Paper: PMC6856061
Source: Rummagene, which extracts columns of genes from supplementary tables. Genes are given as human symbols even where the study used another organism, and not in the table's order.

Column: 41598_2019_53196_MOESM1_ESM.docx-0-Up-regulated_proteins_48
Caption: to an almost equivalent extent compared to the 3D mono-cultured adipocytes (Figs 1D and **S4**)  Supporting Information
Genes (44): ACADM ACADVL ACO2 AGT ALDH6A1 ALDOA ALDOC BCAT2 BCKDHB C3 CLU DECR1 DLAT ECHDC1 ERO1A ETFA F5 FABP5 FLNB GAPDH GLUD1 GM2A GOT2 H6PD HADH HIBADH HK2 HP IDH3A IDH3B LDHA MDH1 MDH2 MPST P4HA1 P4HA2 P4HB PDHA1 PGAM1 PIGQ PSAP SOD2 TALDO1 TST

Column: 41598_2019_53196_MOESM1_ESM.docx-2-Down-regulated_proteins_12
Caption: to an almost equivalent extent compared to the 3D mono-cultured adipocytes (Figs 1D and **S4**)  Supporting Information
Genes (12): ANXA1 ANXA2 CEP162 MCM2 MCM3 MCM4 MCM5 MCM6 RRM1 S100A10 TUBA1A TUBB
